Paper: PMC9971030 (part 1 of 2)
Gene lists read by software from the paper's tables and supplementary files (Rummagene). Names were converted to human gene symbols, whatever the organism studied; row order is not kept.

Column: 42003_2023_4584_MOESM9_ESM.xlsx-B-cell-Unnamed_6
Caption: regressions on each tensor with respect to GA. With the one-stage approach, we identified 9**7**  Supplementary Data 7
Genes (235): A2ML1 ADTRP AFP ALPK3 AMPD2 ANKRD28 AP2A2 ARHGAP29 ARHGEF7 ARID3A ARID5B ARMC9 ARPP21 ART4 ATP1B1 ATP2B2 BEAN1 BECN1 C1S CA8 CABIN1 CACNA2D3 CACNB1 CALCA CCL25 CCM2 CD1E CD3D CD79B CDC42BPB CDC42EP1 CDCP1 CDK6 CHD7 CHSY1 CIROZ CLASP2 CLEC16A CLEC2B CLIP2 CLU CNOT10 COL25A1 COMMD1 CPNE2 CPNE4 CPSF4L CRCP CRYBG3 DEF8 DGKG DSCAML1 DTX1 DTX4 EBF1 EEFSEC EGFLAM ELMO1 ENG EP400 EPB42 ERBB3 ERCC6L2 ERGIC1 ESPNL ETFB ETV7 EVA1C EVL FAM149B1 FAM3C FAN1 FBXW2 FGF20 FGFR1 FMNL2 FOXK1 FOXL1 FYB1 GATA2 GATB GCNT2 GHR GNAO1 GNB5 GRB10 GRHL2 GRM3 GSPT1 H6PD HDAC4 HIVEP3 HNMT IFI44L IGF2BP1 IL1A IL5RA IQCE ISCU ITGA6 ITGB2 KAT6A KCNA2 KCNH2 KCNJ15 KCNJ6 KDM2B KDM5B KIF26B LHX6 LRBA LRRC15 LY9 LYPD6B MAML3 MAPK13 MBOAT7 MFAP3L MICAL3 MLLT3 MRTFA MS4A3 MSI2 MYBPHL NCOR2 NFIA NFIX NHSL1 NPLOC4 NUDT1 OSBPL11 OSBPL5 PALLD PAQR8 PCYOX1L PDIA5 PFKFB2 PIEZO1 PINX1 PKD2L1 PLCH1 PLCL1 PLEKHG3 PLPPR2 PMEPA1 POLE POU2F2 PPP1R14B PRAG1 PRKAB1 PRKAR1B PRKCH PRR5L PSAP PSEN2 PTH2 PTH2R PTPRB PTPRE PTPRJ PYCR2 RAD51B RAP1GAP2 RASAL2 RASGRF2 RASGRP4 RGS10 RNF126 RNF19A RPH3A RPS6KA2 RSAD2 RTN1 SCD5 SCN5A SEC31B SH2D4A SIGLEC8 SIPA1L3 SLC10A5 SLC12A8 SLC24A3 SLC2A1 SLC38A1 SLC45A4 SORT1 SPAG6 SPATA33 SPMIP3 SPON1 SPRED2 SRCIN1 STARD9 STX6 STXBP6 SV2A SVIL TANGO6 TBC1D1 TBC1D16 TCF3 TCP11L2 TEAD3 TGM4 TIAM1 TIAM2 TLE4 TLN2 TLR3 TMEM169 TMEM63A TMEM65 TONSL TPCN1 TRABD2A TRAF5 TRAPPC10 TRAPPC9 TRIM71 TRIO TSLP TUT4 UBE2H VCAN VEGFB VENTX VMP1 VPS37B VWA8 WWTR1 XXYLT1 ZBTB16 ZBTB38 ZDHHC19 ZNF710

Column: 42003_2023_4584_MOESM9_ESM.xlsx-CD4_T-cell-Unnamed_6
Caption: regressions on each tensor with respect to GA. With the one-stage approach, we identified 9**7**  Supplementary Data 7
Genes (228): AAK1 ABCA4 ABI3BP ABR ADAMTS19 ADCY5 ADGRD2 AGMAT AGPAT3 AKAP10 ALPK2 ALX4 ANKRD11 ANKRD44 ANTXR2 APLP2 ARHGEF10L ARID3A ARID3B ARMC9 ATP6V0A1 ATXN1 BAHCC1 BCL2 BSN BTBD18 C1QL3 CDC42BPB CDC42EP1 CDC50B CDH23 CFAP45 CHSY1 CLK4 CLU CNMD COL13A1 CRTAM CSNK1E CSRNP3 CUX1 CX3CL1 CYBA DDR1 DENND2B DHRS9 DMTN DNAH10 DNMBP DNTT DOCK1 DOK2 DVL3 ECEL1 EFR3B EPHA4 ESR1 ESR2 EVA1C EVI5 F12 FAIM2 FAM124A FAM131C FBLN7 FBXL18 FBXO17 FBXW11 FDFT1 FGF2 FGF20 FOXD2 FOXK1 GAL GCNT2 GDF2 GHR GMDS GPC2 GRHL2 GRM3 HERC6 HIPK3 HOXA10 HOXA3 HR HSF4 IFFO2 IFIT1 IFITM1 IL5RA INKA2 IQCF3 IQCK IQGAP2 IRAK2 KAZALD1 KCNA3 KCNH2 KCNQ1 KIF12 KIFC3 KISS1R KLF12 KLHL38 KRT17 KRT77 KSR1 LAMA3 LARGE2 LGALS9B LMNA LMO7 LRBA LRP2 LRRK1 LTBP2 LY9 MAML1 MAML3 MAP3K7CL MATN3 MCF2L MMP14 MTSS1 MYLK MYLK3 NFIX NHERF2 NIN NOL10 NPLOC4 NPPC NR2C2 NR3C2 NXN PATL2 PAWR PBX1 PDE4D PDLIM4 PEBP4 PFKFB2 PHLPP1 PHYHIP PIEZO2 PINX1 PITX3 PLEKHB1 PLPPR2 POC1B POMC PPCDC PPP2R2A PRDM16 PRKAR1B PRKCH PRPH2 PSTPIP2 PTMS RAB31 RAD51B RBM24 RBPMS RIN3 RIPOR1 RNF182 RNF44 RPL39L RTN1 RUNX1 RUNX2 SCARB1 SCD5 SCUBE1 SDCCAG8 SELL SEMA5B SGMS1 SKAP1 SLC12A8 SLC24A3 SLC25A13 SMARCD2 SPATA33 SPOCD1 SPON1 SPRED2 SPSB1 SRC ST3GAL1 ST3GAL6 STRA6 SUFU SV2C SYN3 TBL1XR1 TBX1 TCF3 TCF7L2 TEX26 TIAM2 TLDC2 TLL2 TLR3 TLR5 TMEM130 TMEM140 TMEM63A TNRC6B TNXB TP53BP1 TPCN1 TRANK1 TRAPPC9 TRERF1 TRIM22 TRPS1 TTC13 URB1 VAV2 XXYLT1 ZNF503 ZNF710 ZNF775 ZNF862 ZNRF2 ZPBP

Column: 42003_2023_4584_MOESM9_ESM.xlsx-CD8_T-cell-Unnamed_6
Caption: regressions on each tensor with respect to GA. With the one-stage approach, we identified 9**7**  Supplementary Data 7
Genes (267): AAK1 ACER2 ACOX2 ACP5 ADAM11 ADCY7 AFF1 AGO2 AKNA ALOX12B ALOX5 ALPK3 AOC2 AOPEP APBB1IP ARFGAP3 ARHGAP45 ARID3A ARMC9 ARPC1B ARPP21 ART4 B3GALT4 BCAR1 BCL9 BTBD17 CACNB2 CAPZB CASZ1 CCDC102A CCDC12 CCDC88C CCNO CCR2 CD247 CD38 CD5 CDC42EP1 CDH1 CDK6 CERT1 CFAP54 CHD6 CHLSN CHRNB4 CLEC2B CLN8 COX10 CPD CPLANE2 CPSF4L CREB3L2 CREM CUX1 CYTH1 DAB2IP DCBLD2 DOK2 DOK6 DYRK1A EBF1 ELMO1 EMP3 ENPEP EPHB2 ERCC6L2 ERGIC1 ERICH1 EXOC3L4 FAM124A FAM53B FBLN1 FBLN2 FEZ1 FLCN FLT3 FOXK1 FOXP1 FRMD4A FRYL FZR1 GALNT2 GAS7 GATA2 GCSAM GEMIN7 GIT1 GK5 GMDS GNS GOLM2 GPR15LG GPR37L1 GPRC5C GRB10 GRM3 GUCY1B1 HIVEP2 HLA-DMB HNMT HPCAL1 HS3ST3B1 HSH2D IFT38 IGF2BP1 IL12RB2 IL18 INF2 INPP4A IQCE IQSEC1 IRAG2 IRS2 JAKMIP1 KCTD6 KDM4C KRTAP16-1 LAIR1 LAMC2 LATS2 LIPK LRRC74A LSR LTBP3 LZTFL1 MAD1L1 MAP2 MAP3K1 MAP3K9 MAPK12 MAST3 MAST4 MCF2L MED26 METTL16 MGAT1 MGAT3 MMRN1 MOB3B MROH5 MSI2 MTSS1 N4BP2L1 NFATC2 NFIX NPLOC4 NREP NRG1 NTAN1 NUDT1 NXPH3 OCIAD2 OXR1 PADI2 PAQR8 PDE4D PFKFB2 PFN3 PHF12 PHF21A PHLDB1 PHYHD1 PIK3R5 PLCH1 PLEKHG7 PLPP3 PLSCR4 PLXNB2 PPP1R10 PPP1R16B PPP3CA PRKAR1B PRR5L PSAP PTGER4 PTPRG PYCR2 RAD52 RAP1GAP2 RAPGEF6 RASD2 RASGRF1 RASGRF2 RBL2 RHOF RNF112 RNF182 RPS6KA2 RPTOR RXRA SAFB SBNO2 SCAI SCD5 SCML4 SCN4B SEC22C SEC31B SELENOF SELL SEMA5A SEMA5B SEPTIN11 SETBP1 SGIP1 SGMS1 SH3BP5 SH3PXD2B SH3RF3 SKP2 SLC13A3 SLC37A1 SLC38A11 SLC38A9 SLC49A3 SLC6A17 SLC7A6 SMAD1 SMG6 SMPD3 SMYD3 SNTB1 SNX8 SORT1 SPATA33 SPATS2L SRGN STX6 STXBP6 SV2C SVIL SYNE2 SYNRG TCF3 TCIRG1 TCP11 TEAD2 TENT4A TGIF1 THEMIS2 TMEM132A TMEM216 TMEM63A TMEM65 TMIGD3 TOGARAM2 TOX TRABD TRAPPC9 TRIO TRUB1 TSPAN15 VPS37B VSTM2L VTI1A WHRN WNT10A XYLT1 ZBTB18 ZBTB46 ZBTB7B ZC3H12D ZFHX3 ZFPM1 ZHX3 ZMIZ2 ZNF652

Column: 42003_2023_4584_MOESM9_ESM.xlsx-Granulocyte-Unnamed_6
Caption: regressions on each tensor with respect to GA. With the one-stage approach, we identified 9**7**  Supplementary Data 7
Genes (773): A2ML1 AAK1 ABCC1 ABHD12B ABI3 ABI3BP ABL1 ABTB3 ACOX2 ACVR1B ADAM30 ADAP2 ADCY5 ADGRE5 ADGRG1 ADTRP AFAP1L2 AGO2 AGPAT4 AGR2 AHNAK AK4 AKAP10 AKAP6 ALDH3B1 ALPK2 AMPD2 ANGPT4 ANKRD11 ANKRD44 AP2A2 APBA1 APBA2 APCDD1 APLP2 APOBEC3A ARAP3 ARHGAP1 ARHGAP22 ARHGAP25 ARHGAP45 ARHGEF28 ARHGEF7 ARID3A ARID4A ARID5B ARMC9 ARMH4 ARNT2 ART4 ATF3 ATP11A ATP1B1 ATP2B2 ATP2B4 ATP6V0A1 ATP6V0A4 ATP8A1 ATXN1 ATXN7L1 AUTS2 AVP B4GALT1 BAHCC1 BBX BCL11A BCL2A1 BCL7A BCL9 BICC1 BICRA BLACAT1 BMPR1B BSN BSPRY BTBD17 BTBD18 BTG2 C1QL3 C20orf141 C20orf203 C5AR2 CA12 CA8 CABIN1 CACNA1C CACNA1D CACNA2D3 CAMTA1 CAND2 CAPZB CARNS1 CAVIN2 CBFA2T2 CBFA2T3 CCDC102A CCDC33 CCDC81 CCDC88C CCDC92 CCL25 CCM2 CCR6 CD109 CD226 CD3D CD6 CD82 CDADC1 CDC25C CDC42BPB CDC42EP1 CDC50A CDH1 CDH23 CDH26 CDK6 CDKN1B CDKN2C CEP68 CES3 CFAP45 CFAP54 CFAP77 CFI CHD5 CHN2 CHRNE CHSY1 CILP CIMIP2B CIROZ CLEC16A CLEC2B CLIP2 CLN8 CLU CMC2 CMIP CMYA5 CNBD2 COA1 COBL COL13A1 COL18A1 COL22A1 COQ8A CORO2B CP CPLANE2 CPLX1 CPNE2 CPQ CREB3L1 CRHBP CRIM1 CSF1R CSK CSNK1E CSNK1G2 CUBN CXXC5 CYBA CYS1 CYTH1 DAAM1 DAB2IP DCTN2 DDI2 DEF8 DGAT2 DGLUCY DHRS3 DHRS9 DIS3L2 DIXDC1 DLEU7 DLG5 DNAH1 DNAJB6 DNAJC13 DNAJC18 DNASE1L3 DNM3 DNMT3A DNTT DOCK10 DOCK3 DOCK6 DOK6 DTNB DTX1 DVL3 DYNC2I1 E2F5 EBF1 EBF4 EEF1D EEFSEC EFCC1 EFNA5 EFR3B EFS EIF5A2 ELF1 ELMO1 ENDOV ENO2 EP400 EPHA4 EPPK1 EPS15L1 ERBB3 ERCC1 ERI2 EVA1C EVI5 EXD3 EXOSC7 EXTL1 EYS EZH2 EZR FAM169A FAM53B FAM81A FAN1 FAT3 FBLN1 FBLN7 FBXL17 FBXL18 FBXO17 FBXO31 FBXW2 FBXW7 FGF2 FHIT FITM1 FKBP9 FLOT1 FLYWCH1 FMN1 FOXD2 FOXK1 FOXK2 FOXN3 FPGS FRAS1 FRMD4A FRY FSTL4 FXYD1 FYCO1 GAL GALNT2 GASK1B GCNT2 GCSAM GEMIN7 GHR GLIPR1L2 GLIS1 GLIS3 GLO1 GLT8D2 GMDS GNAO1 GNB3 GNS GOSR1 GPC2 GPNMB GPR37L1 GPR62 GPR65 GPSM1 GRB10 GRHL2 GRID1 GRK2 GRK5 GRM3 GSE1 H3C6 HAUS8 HDAC4 HDAC9 HECA HIPK3 HIVEP3 HLA-DOB HLF HMBOX1 HMGA1 HNMT HNRNPF HNRNPM HPN HRC HTR3D IFFO1 IFT122 IGF2BP1 IL21R IL5RA INKA2 INPP5J IQCE IQSEC1 IRAK2 ITGB2 ITIH1 ITPKB ITPR1 ITPRIP JAG1 JAKMIP1 JARID2 JAZF1 KAZALD1 KCNA2 KCNH2 KCNJ15 KCNJ5 KCNQ1 KCTD5 KCTD6 KDM4C KDM5B KHDRBS3 KIAA0513 KIF1B KIF25 KIF26B KIFC3 KLF7 KLHDC4 KLHL29 KRT80 KRTAP16-1 KRTAP17-1 KRTAP29-1 LAMA3 LARGE2 LARS2 LDB2 LDHD LDLRAD4 LENG8 LFNG LGALS2 LHPP LIPC LMF1 LMNA LMO7 LPIN1 LRBA LRCH1 LRP1 LRP2 LRRC61 LRRC71 LRRFIP1 LRRK1 LSR LTBP1 LYPLA2 LZTFL1 MACROD2 MAD1L1 MAMDC2 MAML2 MAML3 MAN1A1 MAP3K9 MAPK12 MAPK13 MAPKAP1 MAPRE2 MARCHF10 MATN2 MB MBNL1 MCC MDFIC MED15 MEGF6 MEIS1 MGAT5B MGRN1 MICAL1 MLLT3 MLNR MLPH MORC1 MOV10L1 MRTFA MS4A5 MSI2 MTA1 MTHFD1L MTMR12 MTMR7 MYADM MYCT1 MYH9 MYL4 MYO1E MYOZ1 MYRIP N4BP3 NADK NADSYN1 NAPB NAV1 NCOA2 NCOR2 NDUFA13 NDUFV2 NEK6 NEURL1 NFAM1 NFIB NFIC NFIX NGEF NHERF2 NHSL1 NIN NKAIN2 NKD1 NMNAT2 NOD1 NOL10 NOL4L NR1D2 NR1H3 NR2C2 NR3C1 NR3C2 NRG1 NRP1 NSMCE1 NUDT1 NUP93 OAS2 OR51E2 OSBPL10 OSBPL11 OXR1 OXT P2RX7 PACS2 PADI6 PARD3B PBX1 PCOLCE2 PCYOX1L PDE2A PDE4B PDE4D PDE9A PDGFRL PDK4 PDLIM4 PEBP4 PEPD PEX16 PFKFB2 PFKP PHF12 PHLPP1 PHYHD1 PI4KB PIEZO2 PIK3R2 PINX1 PIP5K1C PITPNC1 PITPNM2 PLA2G3 PLA2G4D PLAAT2 PLAAT4 PLBD1 PLCB2 PLCH1 PLCL2 PLD2 PLEKHA7 PLEKHB1 PLEKHG3 PLPPR2 PLXNB2 POU2F3 POU6F2 PPCDC PPP1R16B PPP5C PRDM16 PRELID2 PREP PREPL PRKAR1B PRKCH PROKR1 PROM1 PROSER3 PRPH2 PRR5L PRTFDC1 PSAP PSD3 PSMB8 PSMC5 PSTPIP2 PTDSS2 PTGDR2 PTH2R PTMS PTPRB PTPRE PWWP2B PYCR2 QRICH2 RAB11FIP1 RAB8B RABGAP1 RAD51B RAI1 RALB RANBP3 RAP1GAP2 RAPGEF1 RAPGEF3 RAPGEF5 RAPGEF6 RARA RASD2 RASGEF1A RASGRF2 RASSF4 RBFOX3 RCAN1 RCAN2 RCOR2 RERE RERG RETREG1 RFTN1 RGMA RGS14 RGS3 RIPOR1 RIPOR3 RNF11 RNF126 RNF169 RNF182 RPL39L RPS6KA2 RPTOR RUNX1 RUNX2 RUSC2 RXRA RYBP SBNO2 SCAI SCAMP2 SCD5 SCG5 SCMH1 SCOC SCUBE1 SEC14L1 SEL1L3 SELENOF SELL SEMA4B SEPTIN9 SERP2 SETBP1 SH2D3C SH2D4A SH3GLB1 SH3PXD2A SH3PXD2B SH3RF2 SH3RF3 SHISA5 SIX2 SKAP2 SKP2 SLC14A2 SLC16A10 SLC24A3 SLC25A13 SLC29A3 SLC2A1 SLC35B1 SLC37A1 SLC38A11 SLC38A12 SLC38A9 SLC39A11 SLC45A3 SLC45A4 SLC4A4 SLC6A17 SLC7A6 SLTM SLX9 SMAD1 SMAD6 SMG6 SMG7 SMOX SNX25 SNX27 SORBS1 SORT1 SP6 SPATA33 SPATS2L SPDEF SPIDR SPON1 SPPL2B SPRED2 SPRY4 SRC SRGAP2 SRRT ST3GAL1 ST3GAL3 ST3GAL6 STARD13 STARD9 STK10 STK11IP STK24 STON1-GTF2A1L STRA6 STT3B STX6 STXBP2 STXBP6 SUFU SUN2 SUSD6 SYNJ2 SYNRG TAB1 TAC3 TANC1 TBC1D1 TBC1D14 TBC1D5 TBL1XR1 TBX1 TBX15 TBX2 TBXAS1 TCEA1 TCEA2 TCF3 TCF7L2 TCIRG1 TENT4A TG TGFB2 TGFBR3 TGOLN2 THEMIS2 THRA THUMPD2 TIAM1 TINAGL1 TLE6 TMCC1 TMEM135 TMEM210 TMEM40 TMEM63A TMEM68 TMIGD3 TMPRSS9 TNFSF4 TNIK TNN TNR TNRC18 TNRC6B TNS3 TNS4 TOGARAM2 TONSL TOR1AIP2 TOX TPCN1 TPCN2 TPST2 TRANK1 TRAPPC9 TRERF1 TRIM22 TRIO TRMT44 TRPM1 TRPS1 TSLP TSNARE1 TSPEAR TTC22 TTC7B TTLL8 TUBGCP6 TVP23A TYRP1 TYW1 UACA UBA7 UBAC2 UBASH3B UBE2L3 ULK1 UMODL1 UNC5B UPK3A USH1C USHBP1 USP31 UTRN VARS1 VAV2 VIL1 VPS25 VPS35L VPS36 VWA8 VWF WHRN WWOX WWTR1 XPR1 XXYLT1 XYLT1 YPEL3 ZBP1 ZBTB20 ZBTB7B ZC3H12D ZC3H3 ZFAND3 ZFHX3 ZFPM1 ZMAT5 ZMYM2 ZMYND8 ZNF423 ZNF536 ZNF598 ZNF687 ZNF710 ZNF775 ZNF827 ZNF831 ZNRF1 ZSCAN18 ZZEF1

Column: 42003_2023_4584_MOESM9_ESM.xlsx-Monocyte-Unnamed_6
Caption: regressions on each tensor with respect to GA. With the one-stage approach, we identified 9**7**  Supplementary Data 7
Genes (176): ABTB3 ACER2 ACVR1B ADGRA2 AFAP1L2 ANKAR ARHGAP1 ARHGAP18 ARHGAP45 ARHGAP9 ARID4A ARPP21 AVP B4GALT1 BCAS4 BICRA C1orf21 CA12 CAPZB CASP10 CBFA2T2 CBFA2T3 CCDC12 CCDC88C CCR2 CDK6 CELF2 CHLSN CHN2 CILP CLEC16A CLEC2B CLIP2 CMTM7 CPLANE2 CUX1 CXXC5 CYTH1 DAB2IP DNAJB6 DOCK3 DTHD1 EBF1 EFNA5 ELF1 EPC1 EPS15L1 ETS1 EVA1C EXOSC7 EXT1 EZR FAM53B FBXL18 FBXO31 FBXW2 FHIT FLNB FLT1 FOXK1 GGT7 GRB10 HIVEP3 HOXA3 IL10 IL16 IPO9 IQSEC1 IRF1 IRF8 ITPR1 JARID2 KATNIP KCNA3 KCNH3 KCNQ1 KIF13A KRT80 LCK LDHD LEPROTL1 LGALS9B LHPP LILRA4 LMO7 LRP5 MAP3K9 MAPK12 MCF2L MEIS1 MLLT3 MROH5 MSGN1 MSI2 MTHFD2L MXD3 MYLK NCOR2 NFAM1 NFIC NIN NLRC3 NMNAT2 NPLOC4 NSMCE1 OXT PANX1 PARD3B PCGF3 PHF12 PIP5K1C PITPNC1 PITPNM2 PLCB1 PLCH1 PLCL2 PPP1R14B PPP1R18 PRDM16 PRKG1 PSMC5 PYCR2 RAI1 RAP1GAP2 RAPGEF5 RAPGEF6 RBPMS RFX2 RGS3 RIPOR2 ROR2 SBNO2 SDK2 SELENOF SEPTIN9 SETBP1 SGIP1 SH3PXD2B SLC23A2 SLC38A1 SLC45A4 SLC60A1 SLX9 SMOX SMPD3 SNTB1 SPON1 SRC SSBP3 STK24 STRA6 STXBP6 SUFU TAGAP TBC1D8 THEMIS2 TMCC1 TMEM119 TMEM210 TMIGD3 TNRC6B TPI1 TPST2 TRAF5 TRAPPC9 TRPS1 TSLP TUBGCP6 UBAC2 USP32 VWA8 XXYLT1 ZBTB20 ZNF592 ZNF652 ZNF775

Column: 42003_2023_4584_MOESM9_ESM.xlsx-Natural_killer_cell-Unnamed_6
Caption: regressions on each tensor with respect to GA. With the one-stage approach, we identified 9**7**  Supplementary Data 7
Genes (145): ABCA4 ACCS ADAP1 ADTRP AFG1L ANKAR ANP32A AOC2 ARHGAP22 ARHGAP26 ARHGAP45 ART4 B4GALT4 BANP BFSP1 C1QL3 C1QTNF2 CALCA CCR6 CD3D CDC42EP1 CES3 CNRIP1 CREG2 CREM CRLF3 CXCL13 CXXC5 CYBC1 CYTH1 DAB2IP DAPP1 DDIT3 DEPDC5 DOCK3 EFNA3 EFNA5 EMP3 EPB42 ETS1 EVA1C FBXO36 FLT3 FLYWCH1 FMN1 FNBP1 FRAS1 FXYD2 GEMIN7 GMDS GP9 GSR H6PD HECA HEXD HIVEP3 IFI44L IGDCC4 IGF2BP1 IGFBP4 IQSEC1 ITIH1 KCNA2 KCNH2 KCNQ2 KIF25 KIF26B KL KRTAP16-1 LAMA3 LARP1B LDB2 LMO1 LMX1B LRRC74A MCF2L MED15 MMEL1 MSRB3 MYOZ1 NADK NEK6 NIBAN3 NPLOC4 NR1D2 NSMCE1 NUP93 OR2H2 OXR1 P4HB PARVG PEPD PIEZO2 PIGL PLAAT4 PLCB1 PLCD1 PLD2 PLEKHB1 POMC POR PRKCH PTDSS2 R3HDM4 RAPGEF1 RGMA RTP5 SDF4 SEMA5B SH3BP5 SLC22A31 SLC60A1 SLC7A6 SLX9 SMAP2 SMO SOCS3 SPATA33 SPATS2L SPON1 SRC STK10 STRA6 TACC3 TBC1D9 TCF7L2 THAP9 TIAM2 TMEM135 TMEM140 TNRC6B TNS1 TRAF5 TRANK1 TRDMT1 TRMT44 UBE2L3 UPK3A WHRN YPEL3 ZBP1 ZC3H12D ZNF26 ZNF536 ZNF618

Column: 42003_2023_4584_MOESM9_ESM.xlsx-Nucleated_red_blood_cell-Unnamed_6
Caption: regressions on each tensor with respect to GA. With the one-stage approach, we identified 9**7**  Supplementary Data 7
Genes (1423): AAK1 ABCA3 ABCA4 ABCA8 ABCC1 ABHD12B ABI3BP ABL1 ABL2 ABR ABTB3 ACAP3 ACOT11 ACOT7 ACOX1 ACOX2 ACOXL ACRBP ACSL1 ACSM3 ACTRT2 ACVR1 ACVR1B ADAMTS13 ADAMTS19 ADAP1 ADAP2 ADCK1 ADCY5 ADCY7 ADCY9 ADD1 ADD3 ADGRA2 ADGRG6 ADGRG7 ADGRL1 ADGRL4 ADORA2A AFAP1L2 AGO2 AGPAT4 AGR2 AHNAK AK4 AKAP12 AKAP13 AKIRIN2 AKT1S1 ALDH3A1 ALDH3B1 ALK ALOX12B ALOX5 ALPK2 ALX3 ALX4 ANGPT4 ANKRD28 ANKRD29 ANKRD44 ANKRD6 ANKRD7 ANTXR2 AOC2 AOPEP AP2A2 APBA2 APBB2 APCDD1 APLP2 APOBEC3A APOBR APOL3 ARAP2 ARHGAP18 ARHGAP22 ARHGAP26 ARHGAP45 ARHGAP9 ARHGEF12 ARHGEF17 ARHGEF2 ARHGEF28 ARHGEF7 ARID1A ARID1B ARID3A ARID3B ARID4A ARID5B ARL4C ARPC1B ARPP21 ARSG ARSJ ASAP1 ASIC2 ASPSCR1 ATE1 ATF3 ATG3 ATP11A ATP1B1 ATP6V0A1 ATP6V0A4 ATP6V0E1 ATP8A1 ATXN1 ATXN7L1 AUTS2 B2M B3GALT4 B4GALNT3 B4GALT1 B4GALT4 BABAM2 BAHCC1 BAK1 BANP BASP1 BATF2 BBS9 BCAR3 BCAT1 BCL2 BCL2L14 BCL7A BCL9 BCLAF1 BEGAIN BICC1 BLCAP BLK BMP10 BMPR1B BMPR2 BNIP2 BORCS6 BRAF BSN BSPRY BTBD17 BTBD18 BTBD3 BTBD9 BTG2 C10orf90 C11orf87 C1QL3 C1orf21 C20orf141 C21orf58 C2orf68 C5AR2 CAB39L CACNA1C CACNA1D CACNA2D2 CACNA2D3 CACNA2D4 CACNB3 CALCA CALCRL CALD1 CALHM6 CAMK2G CAND2 CAPSL CAPZB CARMIL1 CARNS1 CARS2 CASP10 CASP7 CASZ1 CBFA2T3 CCDC102A CCDC142 CCDC18 CCDC33 CCDC6 CCDC85A CCDC88C CCDC92 CCL22 CCM2 CCNY CCNYL1 CCR2 CCR6 CCRL2 CD226 CD247 CD3D CD5 CD6 CD82 CDADC1 CDC25C CDC42BPB CDC42BPG CDC42EP1 CDH1 CDH10 CDH23 CDHR2 CDK17 CDK6 CDKN1B CDKN2C CDR2 CDS1 CDYL CELF1 CELF2 CELF5 CELSR1 CEMIP2 CEP128 CEP170B CEP68 CERKL CERS6 CES3 CFAP45 CFAP54 CFAP57 CFDP1 CFI CFLAR CGN CHCT1 CHD3 CHD4 CHD5 CHD6 CHD7 CHID1 CHLSN CHN2 CHRNA6 CHRNE CHST11 CHSY1 CIITA CIT CLCNKB CLDN19 CLDN5 CLEC16A CLEC2B CLIP4 CLMN CLU CMC2 CMIP CMKLR1 CMTM8 CMYA5 CNR2 CNTN2 CNTNAP2 COBL COL13A1 COL16A1 COL18A1 COL25A1 CPA6 CPLANE2 CPLX1 CPNE5 CPQ CPSF4L CRADD CRBN CREB3L2 CREBL2 CREG2 CREM CRHBP CRIM1 CRLF3 CSF3 CSF3R CSNK1E CSNK1G2 CSNK2A1 CSRNP3 CTBP2 CTLA4 CTNNA2 CTSE CTSH CTTNBP2 CUBN CUX2 CX3CR1 CXCL16 CXXC5 CYB5R5 CYBC1 CYTH1 DAAM1 DAB2IP DACH1 DAPK1 DAPK2 DAPP1 DCAF11 DCTN2 DDHD1 DDI2 DEFA4 DENND1A DENND4A DERL1 DGAT2 DGCR2 DGKD DGKG DGLUCY DHRS9 DHX15 DHX16 DHX35 DIS3L2 DIXDC1 DLEU7 DLG5 DLGAP1 DLGAP2 DMKN DMTN DNAH1 DNAH11 DNAJA2 DNAJB6 DNAJC13 DNAJC15 DNAJC18 DNAJC5B DNASE1L3 DNM3 DNMBP DNMT3A DNTT DOCK10 DOCK6 DOK2 DPF1 DSCAML1 DSE DSTYK DTHD1 DVL3 DYNC2I1 DYRK1A E2F5 EAF1 EBF1 EBF4 ECEL1 EDN2 EEF1D EEFSEC EEPD1 EFCC1 EFNA3 EFNA5 EFR3B EFS EGFLAM EGLN3 EHD1 EHD4 EIF2D EIF4E1B EIF5A2 ELF1 ELF5 EMC2 EMILIN1 EML2 EMP1 ENDOV ENO2 ENPEP ENPP2 ENPP3 EP400 EPB41L1 EPC1 EPPK1 EPS15L1 ERBB3 ERI2 ERO1B ESM1 ESR1 ESR2 ESRP2 ETFB ETS1 ETV6 EVA1C EVI5 EXD3 EXOC3L4 EXOG EXOSC10 EXOSC7 EYS EZR F10 F13A1 F2RL1 FAM107A FAM117A FAM120B FAM124A FAM124B FAM169A FAM53B FAM81A FAM89B FAT3 FBLIM1 FBRSL1 FBXL18 FBXO31 FBXO34 FBXW11 FBXW2 FCGR2A FCHO1 FEZ1 FGD6 FGF2 FGF6 FGFBP2 FGFR4 FGR FHIT FITM1 FKBP9 FLI1 FLNB FLT1 FLT3 FLVCR2 FLYWCH1 FMNL1 FN1 FNBP1 FNDC3B FOS FOXD2 FOXK1 FOXK2 FOXO1 FOXO3 FOXP1 FREM1 FRMD4A FRY FRYL FTO FXYD2 FYCO1 GABARAP GABBR1 GABRR1 GAL GALNT15 GALNT2 GALNT5 GAPT GAPVD1 GASK1B GAST GCLC GCNT2 GCSAM GEMIN7 GET3 GFRA4 GGT7 GHR GIT1 GLB1 GLDN GLI4 GLIPR1L2 GLIPR2 GLIS1 GMDS GNG2 GNG7 GNPNAT1 GOLM1 GOLM2 GP9 GPR31 GPR37L1 GPR62 GPR68 GPS2 GRAMD1C GRAMD4 GRB10 GRHL3 GRID2IP GRIN2D GRK2 GRK5 GRM1 GRM3 GRM4 GRN GSE1 GUCD1 GUCY1B1 H6PD HCN2 HDAC11 HDAC4 HDAC9 HEBP1 HECA HERC5 HEYL HILPDA HIPK3 HIVEP2 HIVEP3 HLA-DMB HLA-DOB HLA-DPB1 HLA-F HLF HMBOX1 HMGA2 HNRNPUL1 HOATZ HORMAD2 HOXA10 HOXA3 HPCAL1 HPD HPN HR HS3ST3B1 HSH2D HSPG2 HTR3D HTRA1 IBTK ICA1 ICAM2 ICOS IDO2 IFFO2 IFIT1 IFITM1 IFT38 IGDCC3 IGDCC4 IGF2BP1 IGF2BP3 IGF2R IGFBP4 IL10 IL11RA IL12RB2 IL1R1 IL1RN IL21R ILDR1 INPP5A INPP5J INSIG2 INTS8 IQCH IQCK IQGAP2 IQSEC1 IRAG2 IRAK2 IREB2 IRF8 IRS2 ISCU ITGA11 ITGA2B ITGA6 ITGB2 ITGB7 ITPK1 ITPKB ITPR1 ITPRIP IWS1 JAG1 JARID2 JAZF1 KARS1 KASH5 KAT6A KATNIP KCNA2 KCNA3 KCNA5 KCNAB2 KCNH2 KCNJ5 KCNN3 KCNQ1 KCNQ2 KCNQ5 KCTD5 KDM4B KDM4C KDM5B KIAA0040 KIAA0232 KIAA0319L KIAA0513 KIAA1614 KIF26B KIFC3 KISS1R KLF12 KLF16 KLF5 KLF6 KLF7 KLHL38 KMT2C KPNA5 KPNA6 KRT80 KRTAP16-1 KRTAP29-1 LAG3 LAMA3 LAMA4 LARGE2 LAT2 LATS2 LCK LDHD LDLRAD3 LDLRAD4 LEPROTL1 LFNG LGALS2 LGALS9B LGMN LHFPL2 LHPP LIPC LITAF LMF1 LMNB2 LMO4 LMO7 LMTK2 LOC728392 LOXL1 LOXL2 LPAR1 LPAR3 LPCAT1 LPIN1 LPP LRBA LRCH1 LRFN1 LRP1 LRP2 LRRC71 LRRC75A LRRC8B LRRK1 LSR LTBP1 LY6G5C LYN LYZ LZTFL1 MAD1L1 MAFK MALL MAMDC2 MAML1 MAML2 MAML3 MAN1A1 MAN1C1 MAP1B MAP2K3 MAP2K5 MAP3K7CL MAP3K8 MAP3K9 MAPK13 MAPK6 MAPKAP1 MAPRE2 MARF1 MATN2 MBNL1 MBNL2 MCF2L MCPH1 MDFIC MDM4 MED12L MEIS1 MET METTL16 METTL22 METTL9 MFAP3L MGAT3 MGAT5B MGLL MGRN1 MIB1 MIB2 MICAL1 MKX MLH3 MLLT3 MLNR MME MMP11 MMRN1 MPRIP MPZL1 MRGPRE MROH5 MROH6 MRPL1 MRRF MS4A5 MSH3 MSI1 MSI2 MSRB3 MSS51 MTA1 MTARC1 MTHFD1L MTMR11 MTRFR MTSS1 MTURN MUC1 MUC6 MX1 MXD1 MXRA7 MYADM MYBPC1 MYCBP2 MYCT1 MYH9 MYL4 MYLK MYO10 MYO16 MYO1A MYO1E MYO9B MYOM1 MYOM2 MYOZ1 MYRF MYRIP N4BP3 NACC2 NADK NAIF1 NAP1L4 NARS2 NAV1 NAV2 NCOA2 NCOR2 NCS1 NDUFA13 NDUFV2 NECAP2 NEDD1 NFATC4 NFIA NFIB NFIC NFIX NFKB1 NGEF NHERF2 NHSL1 NIBAN3 NIN NKAIN2 NME3 NMT1 NOD1 NOL4L NOSTRIN NOTCH1 NPLOC4 NR1H3 NR3C1 NR3C2 NR5A1 NRIP1 NRL NRP1 NRXN2 NSMCE1 NT5C3A NUAK1 NUMB NUP93 OAS2 ODF1 OGFOD3 OLFML2B OR8B8 OSBPL10 OSBPL11 OSBPL2 OSBPL5 OXR1 P2RY6 P4HB PACS2 PALLD PALM PAQR8 PARD3B PARVG PATL2 PBX1 PCDH15 PCGF3 PCNT PCOLCE2 PDE3A PDE4D PDE9A PDGFRL PDK4 PDLIM4 PEPD PEX16 PFKFB4 PFKP PFN2 PFN3 PGAP3 PGM5 PHACTR2 PHF12 PHF21A PHLDB1 PHLPP1 PHYHD1 PI4KB PICALM PIGL PIK3CA PIK3R2 PINX1 PIP4K2A PIP5K1C PITPNA PITPNC1 PITPNM2 PITX3 PKD1L3 PKIB PKM PLA2G3 PLA2G4D PLAGL1 PLCB1 PLCB4 PLCH1 PLCH2 PLCL1 PLCL2 PLEC PLEKHA7 PLEKHB1 PLEKHF1 PLEKHF2 PLEKHG3 PLEKHG5 PLEKHG7 PLEKHM3 PLPP3 PLPPR2 PLTP PLXNA2 PLXNC1 PMEPA1 PMFBP1 PNMA1 POLK POLR2A POLR2F POR POU2F2 POU2F3 POU3F1 PPCDC PPFIBP1 PPM1H PPP1R13B PPP1R14B PPP1R14C PPP1R16B PPP2R2A PPP2R2B PPP2R5A PPP3CA PPP5C PRCC PRDM16 PRDX3 PREPL PREX2 PRG2 PRKAB1 PRKAR1B PRKCA PRKCE PRKCH PRKG1 PRMT2IP PROM1 PRORP PROZ PRPH PRPH2 PRR35 PRR5L PRTFDC1 PRTN3 PSAP PSD3 PSEN2 PSMB8 PSMC5 PSMD12 PSORS1C1 PSTPIP2 PTEN PTGER3 PTGER4 PTH1R PTH2R PTK2 PTK2B PTMS PTPN14 PTPN23 PTPN6 PTPRA PTPRB PTPRE PTPRF PTPRG PWWP2B PXDC1 PXN PXYLP1 PYCR2 PYGM RAB6B RAD51B RAI1 RALGAPB RALGDS RALGPS1 RALY RAP1GAP RAP1GAP2 RAPGEF1 RAPGEF3 RAPGEF6 RARA RASA1 RASA3 RASGEF1A RASGRF2 RASGRP4 RBM19 RBM24 RBMS3 RBPMS RCAN1 RCAN2 RCC2 RCOR2 REST RFTN1 RFX2 RFXAP RGL1 RGMA RGS10 RGS3 RGS6 RIMS3 RIN2 RIN3 RIPOR1 RIPOR2 RNASEH2B RNF11 RNF126 RNF169 RNF182 RNF185 RNF216 RNF220 RORC RPL39L RPS11 RPS6KA2 RPS9 RPTOR RRP15 RSAD2 RSPH9 RSU1 RTP4 RUBCN RUNX1 RUNX2 RUSC2 RXRA RYBP SACK1A SACS SALL4 SATB1 SBNO2 SCAI SCAND3 SCARB2 SCD5 SCG5 SCMH1 SCN10A SCN4B SCN9A SCNN1A SCOC SCP2 SCTR SCUBE1 SDCCAG8 SDK2 SEC14L1 SEC31B SEL1L3 SELL SEMA3A SEMA4B SEMA6A SEPTIN11 SEPTIN9 SERPINI1 SERTAD2 SETBP1 SGK1 SH2D3A SH2D3C SH2D4A SH3BP2 SH3GLB1 SH3PXD2B SH3RF2 SH3RF3 SH3TC2 SHISA5 SIDT1 SIL1 SIPA1L3 SKAP1 SKAP2 SLC10A5 SLC12A6 SLC12A7 SLC12A8 SLC15A4 SLC16A10 SLC19A2 SLC1A7 SLC23A2 SLC24A3 SLC25A13 SLC25A33 SLC29A3 SLC2A1 SLC2A9 SLC35F3 SLC37A1 SLC37A3 SLC38A1 SLC38A11 SLC38A12 SLC38A9 SLC45A4 SLC46A3 SLC7A11 SLC7A5 SLC7A6 SLC7A7 SLC9A4 SLC9A9 SLCO3A1 SMAD1 SMAD3 SMARCD2 SMG7 SMOC1 SMPD3 SMYD3 SNED1 SOCS3 SOD1 SOD2 SORBS1 SORL1 SP100 SP6 SPAG6 SPART SPATA13 SPATA33 SPATS2L SPDEF SPECC1 SPEM1 SPINK2 SPN SPNS3 SPON1 SPRED2 SPRYD4 SPSB1 SRC SRRM3 SRRT SS18 SSBP2 ST3GAL1 ST3GAL3 ST3GAL6 ST6GAL1 ST6GALNAC1 STARD13 STARD9 STAT4 STAT5B STK10 STK24 STN1 STON1-GTF2A1L STON2 STRA6 STT3B STX2 STXBP2 STXBP4 STXBP6 SUGP2 SUSD6 SYN3 SYNPO2L SYNRG TAB1 TAC3 TACR1 TADA2B TAGAP TANC1 TAOK1 TAOK3 TAP1 TBC1D10C TBC1D14 TBC1D16 TBC1D24 TBC1D9 TBL1XR1 TBX1 TBX21 TCEA1 TCEA2 TCF12 TCF4 TCF7L2 TCIRG1 TCP11 TCTN1 TEAD2 TEAD3 TENM2 TENT4A TENT4B TET1 TFRC TGFB2 TGFB3 TGFBI TGFBR3 TGIF1 TGOLN2 THAP9 THEMIS2 THRA TIAM1 TIAM2 TLE4 TLE6 TLR3 TM4SF5 TM7SF3 TMC8 TMCC1 TMCO4 TMEM119 TMEM131L TMEM135 TMEM140 TMEM145 TMEM184B TMEM210 TMEM216 TMEM229B TMEM266 TMEM50A TMEM63A TMIGD3 TMPRSS13 TMPRSS4 TMPRSS9 TNFRSF10D TNFRSF8 TNFSF10 TNFSF18 TNFSF4 TNIK TNK2 TNRC18 TNRC6B TNS1 TNS3 TNS4 TOLLIP TOM1L1 TOM1L2 TONSL TOP2B TOX TP53INP1 TPCN1 TPCN2 TPD52 TPD52L2 TPK1 TPM4 TPST2 TRA2A TRAF5 TRANK1 TRAPPC9 TRERF1 TRHR TRIM14 TRIM15 TRIM2 TRIM22 TRIM40 TRIM72 TRIM9 TRIOBP TRIP10 TRIP4 TRMT44 TRPC4AP TRPM1 TRPS1 TRRAP TSHZ3 TSLP TSNARE1 TSPAN3 TSPOAP1 TTC13 TTC33 TTC7B TTF1 TTK TTLL11 TTLL8 TTYH3 TULP1 TVP23A TXLNB UBA7 UBAC2 UBASH3B UBE2L3 UBE2L6 UHRF1 ULK2 UMODL1 UNC5B UNC5C UNC79 UPB1 UPF1 UPK3A UPP1 UQCRC2 URB1 URGCP URI1 USHBP1 USP2 USP31 USP32 USP34 USP37 USP43 USP44 USP53 USP6NL UST UTRN UXS1 VAC14 VAV2 VEGFA VENTX VGLL4 VMP1 VPS35L VPS37B VPS45 VSTM2L VWA1 VWA2 VWA8 VWF WDR1 WDR46 WDR49 WDR53 WDR7 WHRN WNK2 WNT10A WNT5B WRNIP1 WWC2 WWOX WWTR1 XPO7 XXYLT1 XYLT1 ZBP1 ZBTB10 ZBTB20 ZBTB38 ZBTB46 ZC2HC1A ZC3H12D ZC3H3 ZCCHC24 ZCCHC8 ZDHHC1 ZDHHC14 ZFAND3 ZFHX3 ZFPM1 ZMIZ1 ZMIZ2 ZMYM2 ZMYND15 ZNF26 ZNF407 ZNF438 ZNF503 ZNF521 ZNF536 ZNF598 ZNF609 ZNF625 ZNF652 ZNF688 ZNF710 ZNF775 ZNF783 ZNF804B ZNF827 ZNF839 ZNF862 ZNFX1 ZNRF1 ZNRF2 ZNRF3 ZXDC

Column: 42003_2023_4584_MOESM6_ESM.xlsx-B-cell-Unnamed_7
Caption: impact on the cell-type specific results, given the lower coverage of regulatory CpGs on **4**  Supplementary Data 4
Genes (24): AGO2 ANKRD11 APC2 BIN1 CCNT2 CDCA8 CNIH2 DPYSL4 EVL GALNT14 GRAMD2B HHIPL1 IGF1R IGF2BP1 LRP1 MTSS2 NEUROD2 NTM PROCA1 PTH1R SLC7A1 SPSB4 VWF ZNF667

Column: 42003_2023_4584_MOESM6_ESM.xlsx-CD4_T-cell-Unnamed_7
Caption: impact on the cell-type specific results, given the lower coverage of regulatory CpGs on **4**  Supplementary Data 4
Genes (7): ARHGEF17 HIPK3 NKX2-6 PAG1 PINX1 SEMA4C VPS13B

Column: 42003_2023_4584_MOESM6_ESM.xlsx-CD8_T-cell-Unnamed_7
Caption: impact on the cell-type specific results, given the lower coverage of regulatory CpGs on **4**  Supplementary Data 4
Genes (25): ALDH1L2 CAPN14 FBLN7 GOLGA8A HAPLN1 HOPX ICAM5 IL4R KARS1 KCTD5 MDC1 MED16 MNX1 NCOA2 NCOA4 NSUN7 PARD3B SHISA5 STRADB TACC2 TP73 VIPR2 ZNF385B ZNF552 ZNF585A

Column: 42003_2023_4584_MOESM6_ESM.xlsx-Granulocyte-Unnamed_7
Caption: impact on the cell-type specific results, given the lower coverage of regulatory CpGs on **4**  Supplementary Data 4
Genes (10): ACLY ATP2A2 CUX1 DCTD KCNK4 LRRC56 PCNX4 PDZD8 USP3 VPS13B

Column: 42003_2023_4584_MOESM6_ESM.xlsx-Monocyte-Unnamed_7
Caption: impact on the cell-type specific results, given the lower coverage of regulatory CpGs on **4**  Supplementary Data 4
Genes (16): ACLY AEN ATP2A2 FCHO2 GDNF GSTO2 HTATIP2 KCNK4 LBR MEX3C NT5E OMA1 SERPINC1 TACC2 TOMM22 USP3

Column: 42003_2023_4584_MOESM6_ESM.xlsx-Natural_killer_cell-Unnamed_7
Caption: impact on the cell-type specific results, given the lower coverage of regulatory CpGs on **4**  Supplementary Data 4
Genes (19): BMI1 CALM2 CYBRD1 DCTN6 DENND3 DOCK10 DYNC1LI1 GLT1D1 ITGB1BP1 JPH1 LZTR1 NKX6-2 PAG1 RRS1 RSBN1L SFRP1 SNTB2 TAP2 ZNF200

Column: 42003_2023_4584_MOESM6_ESM.xlsx-Nucleated_red_blood_cell-Unnamed_7
Caption: impact on the cell-type specific results, given the lower coverage of regulatory CpGs on **4**  Supplementary Data 4
Genes (160): ACAP1 ACOXL ACTR1B ADAMTSL4 ADCY9 ADGRB2 ADHFE1 ADORA2B ALPK3 ANKRD11 ANO1 ANO2 APLP2 APOBEC3C ARHGAP45 ARHGEF17 ARHGEF7 ARID5A BAIAP2 BDH1 BTNL2 C1orf174 CA1 CACNA1C CASKIN2 CCDC33 CCL22 CHD5 CHI3L1 CHST3 CHST8 CLPB CMBL CNRIP1 COL5A1 COLGALT2 CRAMP1 CSF3R CUX1 DAPP1 DCTD DDC DIP2C DLGAP2 DOCK6 DRC10 EEF2K ENPP7 ERI3 FAM167B FBLN2 FCHO1 GALNS GALNT2 GFPT2 GNG12 GP9 GPR35 GRK5 HAPLN3 HBB HIPK4 IFITM1 IGF1R IGF2BP1 IL12RB2 INPP5K IRF8 IRGM ISCU ITGB7 KCNJ12 KHK KIF26B LGMN LMCD1 LRRC56 LRRC8E MAD1L1 MAGI1 MAML2 MCPH1 MOGAT2 MYH14 MYOM2 NAA30 NFATC2IP NMRK2 NOTCH4 NPHP4 OR51T1 PCARE PCBP3 PCGF3 PDE9A PDLIM4 PFKFB3 PHYHD1 PKDCC PLXNA2 PROKR2 PRSS8 PSG1 PTPRF QTGAL RAB5IF RAI1 RARA RFXAP RHBDD3 RHNO1 RHOBTB3 RRBP1 SEC16A SELENBP1 SH3TC1 SHC2 SLC25A22 SLC7A5 SMAD3 SNX29 SPOCK2 ST3GAL3 STK24 SYNE2 SYNGAP1 TBC1D16 TBC1D24 TBXAS1 TECR TERT TFAP4 TFCP2L1 TFR2 THEM6 THSD4 TLN2 TMEM198 TMEM259 TNFRSF8 TNK2 TOLLIP TP73 TPCN2 TPM4 TRAF5 TRIOBP TSC1 TSPAN11 TTLL10 UBAP2 UNKL VSTM4 VWA2 WNT7A XXYLT1 ZNF202 ZNF385B ZNF610 ZNF862

Column: 42003_2023_4584_MOESM8_ESM.xlsx-B-cell-Unnamed_6
Caption: Both approaches map most of the cell-type specific significant CpGs to nRBCs [n = 83**6**]  Supplementary Data 6
Genes (16): ANP32A CSGALNACT1 CYB5R2 EIF5A GATA4 GJB2 HDAC4 LMBR1 PTK7 RASGRP1 RNF180 TCAF1 THAP12 TRAPPC9 TRNP1 WWOX

Column: 42003_2023_4584_MOESM8_ESM.xlsx-CD4_T-cell-Unnamed_6
Caption: Both approaches map most of the cell-type specific significant CpGs to nRBCs [n = 83**6**]  Supplementary Data 6
Genes (23): AJUBA BCKDHB CAPN10 CCDC152 CUX2 DBI GABBR1 GNG2 GNG7 GNPDA1 HAUS8 HDAC4 LMBR1 MAD1L1 MEF2C MTF2 NCOR2 NDUFS4 OGFOD3 PWWP2B RAP1B SLC36A2 XXYLT1
